Source: Rummagene, which extracts columns of genes from supplementary tables. Genes are given as human symbols even where the study used another organism, and not in the table's order.

Genes (2149): AASDH, ABCA5, ABCE1, ABCF2, ABHD11, ABHD12, ABHD5, ABI2, ABLIM2, ACAT1, ACAT2, ACBD3, ACER3, ACHE, ACOT8, ACSL3, ACSS2, ACTA2, ACTB, ACTG2, ACTL6A, ACTN1, ACTR1B, ACTR2, ACVR1B, ACVR2B, ACYP1, ACYP2, ADAM19, ADAMTS1, ADAMTS4, ADAMTS9, ADAMTSL3, ADAP2, ADAT1, ADCY3, ADCY5, ADGRA2, ADGRE5, ADGRF5, ADGRL3, ADI1, ADNP2, ADRA1D, ADRA2C, ADRM1, ADSS2, AEN, AFF1, AFF2, AGK, AGO2, AGPAT2, AGPAT3, AGT, AHDC1, AHSA1, AIFM1, AIFM2, AIMP2, AJUBA, AKAP8L, AKIP1, AKIRIN1, AKNA, AKTIP, ALCAM, ALDH18A1, ALG14, ALKAL2, ALKBH2, ALKBH5, ALPK1, ALYREF, AMBRA1, ANAPC10, ANGPT2, ANGPTL4, ANKLE2, ANKRD13A, ANKRD17, ANKRD37, ANKRD39, ANKRD52, ANKRD9, ANKS1A, ANO10, ANP32B, ANXA6, AP1G1, AP2A1, AP2M1, AP5Z1, APBB3, APC, APEH, APEX2, API5, APOE, APOL3, APOL6, APOLD1, APPL1, ARAF, ARCN1, AREL1, ARF5, ARF6, ARFGAP3, ARFRP1, ARHGAP12, ARHGAP15, ARHGAP18, ARHGDIA, ARHGDIB, ARHGEF17, ARHGEF2, ARID5A, ARIH2, ARLN, ARMCX6, ARPC1A, ARPC5L, ARPIN, ARRDC2, ARSB, ASAH1, ASAP1, ASAP2, ASB1, ASCC1, ASNSD1, ATF1, ATF2, ATIC, ATL3, ATN1, ATOH8, ATOX1, ATP10A, ATP1B2, ATP1B3, ATP2A2, ATP5F1E, ATP5MC1, ATP5MC2, ATP5MF, ATP5MG, ATP5MJ, ATP5MK, ATP5PD, ATP5PF, ATP6V0A1, ATP6V0D1, ATP6V1A, ATP6V1B2, ATP9B, ATPAF1, ATR, ATXN2L, AXIN1, AXL, B3GALT6, B3GNT2, B4GALT3, B4GALT7, BABAM1, BABAM2, BACE2, BACH1, BAG1, BAG3, BAK1, BANP, BAP1, BARD1, BATF3, BAX, BBLN, BBS7, BBX, BCAS2, BCAS3, BCAS4, BCKDK, BCL10, BCL2L12, BCL3, BCL7B, BCOR, BECN1, BGN, BHLHE40, BICRAL, BLOC1S3, BLOC1S4, BLOC1S6, BLTP1, BLTP2, BLVRA, BMP2, BMP8B, BMPER, BMPR1A, BMPR2, BMS1, BOLA3, BPNT2, BRAP, BRD1, BRD3, BRD4, BRF1, BRI3, BRIX1, BRK1, BRMS1, BRMS1L, BSDC1, BTBD10, BTBD9, BTF3, BTF3L4, BTG1, BTG2, BTG3, BTN2A1, BUD23, BUD31, BZW1, C11orf96, C12orf43, C12orf57, C12orf75, C15orf61, C19orf53, C1D, C1QTNF1, C1orf122, C1orf159, C1orf174, C1orf198, C1orf54, C2orf69, C2orf76, C5orf24, C9orf78, CA2, CACNA1H, CALCRL, CALD1, CALHM2, CAPN2, CAPN7, CAPZA2, CARS2, CASP8, CASP8AP2, CASP9, CASQ2, CAV1, CAV2, CAVIN3, CBFA2T3, CBLL1, CC2D1A, CCDC107, CCDC149, CCDC32, CCDC47, CCDC57, CCDC85B, CCDC86, CCDC9, CCDC90B, CCDC93, CCDC97, CCM2, CCN5, CCNG1, CCNH, CCNQ, CCR10, CCS, CCT3, CCT6A, CD151, CD4, CD40, CD59, CDAN1, CDC123, CDC34, CDC37L1, CDC40, CDC42EP1, CDC42EP4, CDC42SE1, CDC42SE2, CDC5L, CDH19, CDH6, CDIPT, CDK10, CDK17, CDK2, CDKN1A, CDR2L, CEBPD, CENPB, CENPP, CENPT, CENPV, CEP104, CEP41, CEP76, CEP85L, CEP89, CERK, CETN3, CFL1, CGGBP1, CH25H, CHCHD2, CHCHD3, CHCHD7, CHD1, CHD7, CHM, CHMP4B, CHMP7, CHN1, CHRD, CHST11, CHST3, CHST7, CHSY1, CHTOP, CHURC1, CIAO1, CIAO3, CIAPIN1, CITED4, CKAP5, CKS2, CLASRP, CLEC16A, CLIC4, CLIP2, CLIP3, CLMN, CLTB, CLTCL1, CMAS, CMC2, CMIP, CNDP2, CNEP1R1, CNN1, CNN3, CNNM2, CNOT6L, CNOT8, CNP, CNPY2, CNPY3, CNRIP1, COCH, COG2, COG7, COL12A1, COL14A1, COL18A1, COL21A1, COL4A1, COL4A2, COL5A3, COMMD2, COMMD4, COMMD6, COMMD7, COPG2, COPS2, COPS6, COPS9, COQ4, CORO1B, COX14, COX17, COX4I1, COX4I2, COX5B, COX6A1, COX6C, COX7A1, COX7A2, COX7B, COX7C, COX8A, COXFA4, COXFA4L2, CPD, CPM, CPNE8, CPSF6, CRADD, CREB3, CRIM1, CRISPLD2, CROCC, CRTC1, CRTC2, CRY2, CRYAB, CSAD, CSDE1, CSE1L, CSGALNACT2, CSNK1D, CSPG4, CSRNP2, CSTF2T, CTDSPL2, CTNNBL1, CTR9, CTTNBP2NL, CUL5, CWC27, CYB5R3, CYCS, CYP4X1, CYTH3, DAB2IP, DAP, DAP3, DARS1, DARS2, DAZAP2, DBNDD2, DBT, DCAF13, DCAF5, DCAF6, DCAF7, DCBLD2, DCTN5, DCUN1D4, DDIT4, DDX18, DDX21, DDX23, DDX27, DDX39A, DDX41, DDX49, DDX54, DDX56, DDX59, DEF8, DEGS1, DENND3, DENND4C, DGKH, DHRS12, DHX15, DHX29, DHX33, DHX36, DHX38, DICER1, DIDO1, DIMT1, DIS3L, DISP1, DKC1, DMAC2L, DMD, DMPK, DMWD, DNAJB11, DNAJB12, DNAJB5, DNAJB6, DNAJB9, DNAJC17, DNAJC19, DNAJC27, DNAJC8, DNALI1, DNM1L, DNM2, DNMT1, DNTTIP1, DNTTIP2, DONSON, DPH1, DPM2, DPM3, DSTN, DTNBP1, DTX3L, DUOX1, DUS3L, DUSP12, DUSP3, DUT, DVL3, DYNC1H1, DYNC2I1, DYNLL2, DYNLRB1, DYNLT3, EBNA1BP2, ECE1, ECRG4, EDF1, EDNRB, EEF1E1, EFHD1, EFNA1, EGFL6, EGFLAM, EGR1, EHBP1L1, EHD1, EHD2, EHD3, EID3, EIF2AK1, EIF2B1, EIF2B5, EIF2S3, EIF3B, EIF3C, EIF3E, EIF3H, EIF3J, EIF4A3, EIF4E, EIF4EBP1, EIF4G1, EIF4G2, EIF5B, EIF6, ELAVL1, ELL2, ELOB, ELOC, ELP4, EMC1, EMC7, EMC8, EMSY, ENAH, ENDOD1, ENDOG, ENTPD1, ENTPD6, ENY2, EOLA2, EPAS1, EPB41L1, EPG5, EPHX2, EPN1, EPN2, EPS15L1, EPS8, ERC1, ERGIC2, ERH, ERLEC1, ERVK3-1, ESAM, ESF1, ESS2, ETS1, ETS2, ETV3, ETV6, EVA1C, EXOC1, EXOC3, EXOC5, EXOC7, EXOG, EXOSC5, EXOSC6, EXT1, EZR, FABP4, FABP5, FADS1, FADS2, FADS3, FAF1, FAHD1, FAIM, FAM111A, FAM120A, FAM131A, FAM193A, FAM199X, FAM204A, FAM20C, FAM228B, FAM50A, FAR1, FASTK, FAT1, FBLIM1, FBRSL1, FBXL5, FBXO21, FBXO25, FBXO3, FBXO38, FBXO42, FBXO44, FBXO7, FBXO9, FBXW5, FCF1, FERMT2, FEZ2, FH, FHIP2B, FHL2, FHL5, FILIP1, FIS1, FKBP4, FKBP5, FKRP, FLAD1, FLNA, FLOT2, FLYWCH2, FMNL3, FNDC4, FOSL2, FOXC2, FOXO1, FOXQ1, FOXS1, FPGS, FRMD8, FRZB, FSAF1, FST, FSTL3, FTSJ3, FUBP3, FUNDC1, FXN, FZD10, FZD7, G3BP1, GAB2, GADD45GIP1, GAK, GALNT11, GALNT16, GALNT2, GAMT, GATD1, GBA2, GDE1, GET3, GFPT1, GGT5, GGT7, GINM1, GJA4, GLA, GLIPR1, GLIS3, GLRX, GLRX5, GLS, GLTP, GMEB1, GMFG, GMNN, GNA11, GNAL, GNAQ, GNG12, GNG5, GNL3L, GNPDA1, GOLT1B, GOSR2, GOT1, GOT2, GPATCH4, GPC1, GPI, GPN2, GPR137, GPR161, GPR176, GPSM2, GPX3, GRAMD1A, GRB2, GRIPAP1, GRK5, GRP, GRWD1, GSTM1, GSTO1, GTF2A2, GTF3A, GTF3C5, GTPBP4, GUCY1A1, GUCY1B1, GUK1, GYG1, GYS1, H1-10, H1-2, H2AJ, H3-3B, H4C3, HAAO, HABP4, HACD1, HACD4, HACL2, HAPLN3, HARS1, HAT1, HCFC1, HCFC1R1, HDAC2, HDAC3, HDAC5, HDGFL3, HEATR1, HEATR5A, HECTD1, HECTD2, HECTD3, HELZ2, HES1, HES4, HEYL, HIBADH, HIF1A, HIGD1B, HIGD2A, HIP1, HIPK2, HIRIP3, HIVEP3, HLA-A, HMBOX1, HMBS, HMG20A, HMGCS1, HMGN4, HMGXB3, HMGXB4, HNMT, HNRNPA0, HNRNPA1L2, HNRNPA1L3, HNRNPA2B1, HNRNPA3, HNRNPAB, HNRNPDL, HNRNPF, HNRNPH2, HNRNPU, HOPX, HPF1, HPRT1, HPS1, HPS5, HRC, HRH2, HSBP1, HSCB, HSDL2, HSP90AB1, HSPA13, HSPA2, HSPA9, HSPB1, HSPBP1, HSPD1, HSPE1, HTATIP2, HYAL2, ICE1, ID1, ID4, IDH3B, IDI1, IER3IP1, IER5, IFI35, IFI6, IFIT3, IFITM1, IFITM2, IFITM3, IFNAR1, IFRD2, IFT22, IFT57, IGF1R, IGFBP2, IGFBP7, IGHMBP2, IKBKB, IL17RE, IL4R, IL6, IMMP1L, IMP4, IMPA2, IMPDH2, INAFM1, INF2, INIP, INO80C, INPP4B, INPP5K, INTS2, IPO9, IQCB1, IQSEC1, IRAG1, IRAK4, IRF2, IRF2BPL, IRF3, ISCA1, ISCA2, ISG15, ISG20L2, ISOC2, ISY1, ISYNA1, ITGA1, ITGA10, ITGA4, ITGA7, ITM2C, ITPA, ITPRIP, ITPRIPL2, JAG1, JAK3, JMJD6, JOSD2, JPH2, JUNB, KANK3, KANSL1L, KAT5, KAT7, KAZN, KBTBD2, KCNAB1, KCNC4, KCNE4, KCNJ8, KCTD10, KCTD17, KCTD6, KCTD9, KDM3A, KDM3B, KDM5A, KDM5C, KDM6B, KEAP1, KGD4, KHDRBS3, KIAA0040, KIF1C, KIF5B, KIFBP, KIZ, KLC2, KLF12, KLF15, KLHDC2, KLHL18, KLHL23, KLHL26, KLHL36, KMT2B, KNOP1, KPNA4, KPNB1, KRABD4, KRT10, KRT18, KTI12, KYAT3, LAMA5, LAMC3, LAMP1, LAMTOR2, LAMTOR4, LAP3, LARS1, LAS1L, LBR, LCMT1, LDB3, LDHA, LDHB, LDLR, LGALS1, LGI4, LIFR, LIMS2, LIX1L, LLPH, LMBR1L, LMCD1, LMOD1, LOXL2, LOXL3, LPP, LRCOL1, LRRC32, LRRC8A, LRRC8C, LRRK1, LSG1, LSM12, LSM3, LSM5, LSM7, LTBR, LTO1, LURAP1L, LYAR, LYNX1, LYSMD2, LYST, LZTS1, LZTS2, M6PR, MACROH2A1, MAD1L1, MAD2L2, MAFF, MAGI1, MAGI3, MAGOHB, MAK16, MALSU1, MAML2, MAN2A1, MANBAL, MANF, MAP1B, MAP1LC3A, MAP1S, MAP3K11, MAP3K13, MAP3K6, MAP3K7, MAP3K7CL, MAP4, MAP9, MAPK1IP1L, MAPK3, MAPK7, MAPRE1, MAPRE2, MARCHF5, MARCKS, MARK1, MARK2, MARK4, MATCAP1, MAU2, MAVS, MBD1, MBD2, MCAM, MCMBP, MCRIP2, MCRS1, MCTP2, MDH2, MEA1, MECP2, MED1, MED15, MED17, MED19, MED21, MED27, MED29, MED31, MED7, MEGF8, MEIS3, MERTK, METRN, METTL1, METTL13, METTL14, MFAP1, MFN2, MFSD1, MFSD12, MGAT5, MGLL, MGMT, MGRN1, MIB2, MICAL1, MICAL2, MICAL3, MICALL2, MICOS13, MICU2, MIDN, MIEN1, MIER1, MIIP, MINDY4, MINPP1, MKKS, MKNK2, MLF2, MLLT1, MMAB, MMP14, MMS19, MOB3A, MOB3B, MOCS1, MORN2, MOSPD3, MPHOSPH6, MPP1, MPPE1, MPRIP, MRE11, MRFAP1L1, MRGPRF, MRPL1, MRPL11, MRPL12, MRPL14, MRPL17, MRPL18, MRPL20, MRPL21, MRPL23, MRPL24, MRPL27, MRPL28, MRPL3, MRPL32, MRPL33, MRPL34, MRPL35, MRPL36, MRPL4, MRPL41, MRPL42, MRPL44, MRPL47, MRPL51, MRPL52, MRPL58, MRPL9, MRPS14, MRPS15, MRPS21, MRPS25, MRPS31, MRPS34, MRPS35, MRPS5, MRTO4, MSANTD3, MSI2, MSRB3, MSTO1, MT-ATP8, MT-ND3, MT-ND4L, MT-ND6, MT1A, MT1E, MT1F, MT1M, MT2A, MTARC2, MTF2, MTFR1L, MTHFD2, MTHFR, MTMR11, MTMR14, MTPN, MTRES1, MTURN, MUS81, MVD, MX1, MYD88, MYH9, MYL12A, MYL6, MYL9, MYLIP, MYLK, MYO1B, MYO1C, MYO1D, MYO1E, MYO9B, MYOCD, MZF1, MZT2B, N4BP1, NAA25, NACA, NACAD, NADK, NAGA, NAP1L4, NARS1, NAT10, NAT9, NAXD, NBAS, NBEA, NBPF19, NBPF20, NBPF9, NBR1, NCALD, NCBP2, NCBP2AS2, NCBP3, NCK1, NCK2, NCKAP5, NCKIPSD, NCOA2, NCS1, NDRG1, NDRG2, NDRG3, NDST1, NDUFA1, NDUFA12, NDUFA2, NDUFA8, NDUFAB1, NDUFAF2, NDUFB10, NDUFB11, NDUFB3, NDUFB4, NDUFB9, NDUFC1, NDUFC2, NDUFS2, NDUFS5, NDUFS6, NDUFS7, NECAB1, NECAP1, NECAP2, NES, NEURL1B, NFASC, NFKB1, NFS1, NHP2, NIBAN2, NIFK, NIPA2, NIPSNAP2, NIT1, NKAPD1, NLRC5, NLRP1, NME6, NMT1, NOB1, NOL3, NOLC1, NOM1, NONO, NOP10, NOP14, NOP16, NOP56, NOP58, NOTCH1, NOTCH3, NPR3, NR1D2, NR1H2, NR1H3, NR2F2, NR2F6, NR4A1, NR4A2, NR4A3, NRDE2, NRGN, NRP2, NSMCE4A, NSUN4, NSUN6, NT5C, NT5C3B, NT5DC2, NTMT1, NTN4, NTRK2, NTRK3, NUAK1, NUCB1, NUCKS1, NUCLEOLIN, NUDCD3, NUDT1, NUDT2, NUDT21, NUDT22, NUDT4, NUP155, NUP42, NUP54, NUP58, NUP85, NUP98, NXT1, OAT, OAZ2, OBSL1, ODC1, OLFML2B, OPA3, OPTN, ORAI2, ORMDL2, OSBPL5, OSBPL6, OSTM1, OTUB1, OTUD5, PA2G4, PABPC1, PACSIN2, PACSIN3, PAICS, PAIP2, PAK1IP1, PAK2, PAPOLG, PARM1, PARP10, PARP14, PARVA, PAXX, PBDC1, PBRM1, PBX1, PCDH1, PCDHGC3, PCED1A, PCGF6, PCM1, PCMT1, PCNP, PCNT, PCNX1, PCNX4, PCYT1A, PCYT2, PDAP1, PDCD10, PDCD2, PDCD4, PDCD5, PDE8A, PDGFA, PDGFRB, PDHX, PDK4, PDLIM2, PDLIM7, PDPK1, PDPR, PEAK1, PELI2, PELP1, PERP, PES1, PEX19, PEX26, PEX39, PFAS, PFDN2, PFKL, PFKP, PFN1, PFN2, PGAM1, PGAM5, PGGHG, PGLS, PGP, PHAF1, PHAX, PHB2, PHC2, PHF10, PHF23, PHLDA1, PIAS1, PIAS2, PIGBOS1, PIGG, PIGN, PIK3C2A, PILRB, PIM3, PIN1, PINK1, PITPNA, PKN1, PKNOX1, PLAAT3, PLCE1, PLCG1, PLEKHA3, PLEKHG2, PLEKHH3, PLEKHO1, PLOD3, PLPP5, PLSCR1, PMPCB, PNKD, PNKP, PNMA1, PNPLA2, PNPLA8, PNPT1, POC1B, POFUT2, POGK, POLB, POLDIP2, POLL, POLR1D, POLR1F, POLR2D, POLR2H, POLR2J, POLR2K, POLR2L, POMP, POP5, POU2F1, PPA1, PPARD, PPFIBP2, PPIF, PPIH, PPIL1, PPIL4, PPM1B, PPM1G, PPME1, PPP1CB, PPP1R12A, PPP1R13L, PPP1R14A, PPP1R14B, PPP1R8, PPP1R9A, PPP4R3B, PQBP1, PRADC1, PRCC, PRDM1, PRELID1, PREP, PRKAA2, PRKACA, PRKACB, PRKAR2A, PRKAR2B, PRKD3, PRKDC, PRKX, PRMT2, PRMT9, PROSER3, PRPF4, PRPF40A, PRPS1, PRR14L, PRRC2B, PRRC2C, PRRT2, PRSS23, PRUNE1, PRXL2C, PSKH1, PSMB2, PSMB6, PSMC3, PSMC6, PSMD10, PSMD6, PSMD7, PSMD8, PSME3, PSMG1, PSPC1, PTBP1, PTH1R, PTMA, PTMS, PTPN13, PTPN18, PTPRF, PTPRU, PTRH2, PTRHD1, PURA, PWP1, PYM1, PYURF, QKI, RAB11B, RAB20, RAB21, RAB29, RAB2A, RAB40B, RAB7A, RAB8A, RABEPK, RABGAP1, RABL6, RAD51C, RAD52, RAE1, RAN, RANBP1, RANBP10, RAPGEF2, RASD1, RASD2, RASGRP2, RASSF1, RASSF4, RB1, RBBP5, RBCK1, RBFOX2, RBIS, RBM10, RBM12, RBM15B, RBM20, RBM26, RBM3, RBMS1, RBMX2, RBMXL1, RCAN2, RCE1, RCL1, RCSD1, REEP3, RELA, RELB, REM1, RERG, RESF1, RETREG1, RFC2, RFNG, RFTN1, RGL3, RGS11, RGS16, RGS19, RGS5, RGS6, RGS9, RHEB, RHOB, RHOC, RHOT1, RHOT2, RIC8A, RIGI, RIN3, RIPK1, RIPK2, RIT1, RLIM, RMC1, RMDN1, RMDN3, RMP64, RNF11, RNF113A, RNF115, RNF139, RNF152, RNF180, RNF214, RNF216, RNF220, RNF24, RNPEPL1, ROMO1, RP9, RPA1, RPF1, RPL13, RPL18, RPL23, RPL23A, RPL24, RPL26L1, RPL27, RPL27A, RPL29, RPL30, RPL32, RPL35, RPL35A, RPL36, RPL36AL, RPL37, RPL37A, RPL38, RPL39, RPL39L, RPL8, RPP30, RPRD1B, RPS11, RPS14, RPS15, RPS16, RPS19BP1, RPS20, RPS27A, RPS27L, RPS29, RPS5, RPS6KB1, RPS6KB2, RPS7, RPS8, RRAGB, RRAS, RRAS2, RRP1, RRP15, RRP1B, RRP36, RRP7A, RRP9, RSBN1, RSL1D1, RSRC1, RSRC2, RTCA, RTCB, RTL8B, RUBCN, RUFY2, RUNDC1, RUSC1, RUVBL2, RWDD1, RWDD4, RYK, S100A11, SAFB2, SART1, SART3, SAT2, SBDS, SCAF8, SCAMP4, SCLT1, SCML1, SCO1, SCRN1, SCUBE3, SCYL1, SDC2, SDC3, SDC4, SDF2L1, SDHAF2, SDHB, SEC16A, SEC22B, SEC23A, SEC23B, SEC24C, SEC61B, SEC61G, SEC62, SECISBP2L, SEH1L, SELENBP1, SELENOM, SELENON, SELENOT, SEM1, SEMA4B, SEMA5A, SENP2, SENP5, SENP7, SEPTIN4, SEPTIN6, SEPTIN7, SEPTIN8, SEPTIN9, SERBP1, SERP1, SERPINI1, SET, SETD1A, SETD4, SETD6, SF3B4, SF3B6, SGF29, SGMS1, SH2B3, SH2D3C, SH3BGRL, SH3BP2, SH3GLB1, SH3GLB2, SH3YL1, SHARPIN, SHC2, SHQ1, SHROOM2, SIAH1, SIK2, SIPA1, SIPA1L2, SIVA1, SKA2, SLC12A4, SLC16A3, SLC23A2, SLC25A1, SLC25A23, SLC25A25, SLC25A4, SLC25A5, SLC27A1, SLC2A12, SLC2A4, SLC35A4, SLC35B2, SLC35E1, SLC39A3, SLC44A2, SLC49A4, SLC5A3, SLC61A1, SLC7A2, SLC9A1, SLFN11, SLFN5, SLIT3, SLMAP, SMAD9, SMAP1, SMAP2, SMARCA5, SMARCAD1, SMARCE1, SMC1A, SMC6, SMIM10, SMIM12, SMIM15, SMIM26, SMIM29, SMIM3, SMIM30, SMNDC1, SMURF1, SNAI2, SNIP1, SNRK, SNRPA, SNRPB, SNRPB2, SNRPC, SNRPD1, SNRPD2, SNRPE, SNRPF, SNRPG, SNTA1, SNU13, SNX18, SNX33, SNX7, SOCS2, SOD3, SORBS1, SORBS3, SOX6, SP110, SP140L, SP3, SPDYE18, SPDYE6, SPHK1, SPIDR, SPIN1, SPIRE1, SPRING1, SPTLC2, SPTSSA, SQOR, SREK1, SRM, SRP54, SRP9, SRPK2, SRRD, SRRM2, SRRT, SRSF1, SRSF3, SRSF4, SRSF5, SRSF7, SRSF8, SS18, SSB, SSBP3, SSBP4, SSH3, SSTR2, ST3GAL2, STARD10, STARD3, STAT5B, STEEP1, STIP1, STK11, STK24, STOM, STRAP, STUB1, STX12, STX4, STX7, STYX, SUB1, SUCLA2, SUCLG1, SUDS3, SUGP1, SUMO2, SUMO3, SUPV3L1, SUSD2, SUSD6, SVIP, SWAP70, SYDE1, SYNCRIP, SYNE2, SYNJ2, SYNJ2BP, SYNM, SYNPO2, SYTL2, SZRD1, TACC1, TAF1B, TAF1D, TAF9B, TAGLN, TAMALIN, TANC1, TARS2, TASOR2, TAX1BP1, TBC1D1, TBC1D10B, TBC1D20, TBCA, TBPL1, TBX4, TCEAL1, TCEAL3, TCEAL7, TCERG1, TCF25, TCF7L2, TCIM, TCP1, TDG, TDRD3, TDRP, TEAD4, TENT4B, TERF2IP, TFDP2, TFE3, TFPI, TGFB1I1, TGFBI, TGFBRAP1, TGIF2, TGS1, THAP7, THBS1, THEM4, THG1L, THOC3, THOC5, THOC6, THOC7, THRA, THUMPD2, THY1, TIMCC, TIMM10, TIMM10B, TIMM13, TIMM17B, TIMM23, TIMM23B, TIMM29, TIMM44, TIMM8B, TIMM9, TINAGL1, TIPRL, TJP1, TLE1, TLE3, TLE5, TM4SF1, TMA7, TMED2, TMED7, TMEM106B, TMEM106C, TMEM126A, TMEM141, TMEM147, TMEM161A, TMEM165, TMEM181, TMEM183A, TMEM204, TMEM63A, TMEM70, TMPO, TNFAIP1, TNFAIP3, TNFAIP8, TNFRSF12A, TNFSF12, TNIP1, TNIP2, TNPO2, TNRC6C, TNS1, TNS2, TNS3, TOB1, TOB2, TOE1, TOM1L2, TOMM20, TOMM22, TOMM7, TOR3A, TP53BP2, TP53I11, TP53INP2, TP53RK, TPGS1, TPM1, TPM2, TPM4, TPPP3, TPR, TPRG1L, TPRKB, TPST1, TRABD, TRADD, TRAF3IP2, TRAF7, TRAM2, TRAPPC1, TRAPPC10, TRAPPC12, TRAPPC13, TRAPPC2, TRAPPC2B, TRAPPC2L, TRAPPC3, TRIAP1, TRIB2, TRIM21, TRIM25, TRIP10, TRIR, TRMT10C, TRMT112, TRMT2A, TRMT6, TRMT61A, TRNAU1AP, TRPC6, TRPV2, TRUB2, TSN, TSNAX, TSPAN14, TSR1, TSSC4, TTC5, TTL, TTPAL, TUBA1C, TUBB2A, TUBB4B, TUBG2, TUBGCP2, TUSC1, TUSC2, TXNDC12, TXNDC17, TYMP, TYW3, U2AF1L4, U2AF2, UBA52, UBAC1, UBAP2, UBE2A, UBE2D4, UBE2E1, UBE2E2, UBE2E3, UBE2F, UBE2N, UBE2Q1, UBE2Q2, UBE2R2, UBE2W, UBIAD1, UBL5, UBQLN1, UBXN1, UEVLD, UFC1, UFD1, UGCG, UHMK1, UNC119, UNG, UNK, UPF3B, UPP1, UQCC3, UQCC4, UQCR10, UQCRFS1, UQCRH, UQCRHL, URB1, URGCP, URI1, USP11, USP13, USP15, USP16, USP2, USP36, USP37, USP42, USP47, USP54, USP9X, UTP11, UTP18, UTP23, UTY, VAMP3, VAMP5, VASP, VCP, VCPIP1, VEZF1, VEZT, VKORC1L1, VMA12, VMA21, VPS16, VPS26A, VPS29, VPS33A, VPS36, VPS45, VPS54, VTN, WAPL, WASF3, WASHC1, WASHC2C, WASHC4, WASL, WBP4, WDFY3, WDR1, WDR11, WDR12, WDR13, WDR25, WDR3, WDR33, WDR45, WDR45B, WDR54, WDR77, WDR83, WDSUB1, WFDC1, WNT2B, WRNIP1, WTIP, WWC2, WWP2, XPC, XPNPEP3, XPO6, XRCC1, XRCC6, XXYLT1, YAE1, YAF2, YARS1, YBX3, YIPF6, YKT6, YPEL5, YTHDF3, YWHAB, YWHAH, YWHAQ, YWHAZ, YY1AP1, ZBED11, ZBTB43, ZC3H18, ZCCHC17, ZCCHC24, ZCCHC8, ZCRB1, ZDHHC1, ZDHHC5, ZDHHC6, ZER1, ZFAND3, ZFR, ZFYVE16, ZHX1, ZMAT2, ZNF121, ZNF134, ZNF136, ZNF154, ZNF219, ZNF25, ZNF263, ZNF264, ZNF268, ZNF274, ZNF281, ZNF286A, ZNF3, ZNF331, ZNF333, ZNF34, ZNF37A, ZNF444, ZNF451, ZNF496, ZNF500, ZNF511, ZNF529, ZNF548, ZNF559, ZNF570, ZNF576, ZNF580, ZNF586, ZNF587, ZNF609, ZNF611, ZNF639, ZNF649, ZNF665, ZNF672, ZNF688, ZNF703, ZNF721, ZNF891, ZNF91, ZNFX1, ZNG1A, ZNHIT6, ZPR1, ZSCAN26, ZXDC
Column: NIHMS1624031-supplement-1624031_Supp_Tab4.xlsx-Cluster_26_SS2-Vascular_Smooth_Muscle
Caption: SCN7A and glutamate receptor GRIA1 suggest alveolar fibroblasts are excitable cells with glutamatergic input (**Supplementary Table 4**)

Genes (281): ADGRG6, ALCAM, ALDH2, ANGPTL1, ANGPTL2, ANGPTL6, AREG, ARHGDIB, ARL4A, ARL6IP5, ARRDC3, ASPN, ATP1B1, ATP5MC2, BASP1, BBLN, BCHE, BEX3, BGN, C16orf89, C1QTNF7, C2CD2, CADM3, CALCOCO2, CCDC146, CCDC68, CCN2, CCNI, CD200, CD34, CD82, CD9, CFH, CIRBP, CLEC11A, CLU, CMTM3, CNN3, COL12A1, COL15A1, COL16A1, COL1A1, COL1A2, COL3A1, COL5A1, COL5A2, COL6A3, COL8A1, COMP, COTL1, COX4I1, CREB5, CTHRC1, CTSB, CTSK, CTSZ, CXCL14, CXCL16, CYSLTR1, DAP, DIRAS3, DKK3, DPT, DUSP10, EEF1A1, EEF1B2, EEF1D, EEF1G, EEF2, EIF3F, EIF3G, ELOVL1, EMP3, ENC1, ENPP2, EPDR1, EXPH5, F2R, FGF14, FGF18, FHL1, FHL2, FIBP, FILIP1L, FKBP10, FKBP7, FLRT2, FN1, FOXP1, FXYD5, FXYD6, GABARAPL2, GALNT18, GDI2, GEM, GNG12, GOLIM4, GREM2, HLA-A, HLA-B, HLF, HMGN1, HNRNPR, HOXB5, HOXB6, HS3ST3A1, HSBP1, HSD11B1, HTRA1, ID2, IER3, IGF1, IMPDH2, ISM1, ITGBL1, JAM2, KCTD12, LAMP5, LAYN, LDLRAD4, LGALS3, LHFPL2, LOXL1, LTBP1, LTBP2, LTBP3, LUZP2, LXN, MAMDC2, MATN2, MDFI, MDK, MFAP2, MGP, MICAL2, MMP2, MPDU1, MT1X, MUC12, MXRA5, MXRA8, MYL6B, NACA, NAP1L1, NEDD9, NET1, NFIB, NFIC, NME1, NNMT, NOP53, NOTUM, NPC2, NTM, OSBPL9, PAM, PAMR1, PAPPA, PBX3, PCSK1N, PDGFC, PDGFRA, PDLIM3, PDLIM4, PHLDA3, PHLDB1, PID1, PKIG, PLAAT4, PLS3, PLSCR4, POSTN, PRDM6, PRELP, PRNP, PRPS2, PRXL2A, PSTPIP1, PTCH1, PTGER1, PTGER2, PTPA, RAB32, RAB34, RACK1, RARRES1, RCN2, RCN3, RERG, ROBO1, ROBO2, RPL10, RPL10A, RPL11, RPL12, RPL13, RPL13A, RPL15, RPL18, RPL18A, RPL19, RPL23A, RPL24, RPL26, RPL28, RPL29, RPL3, RPL30, RPL32, RPL36, RPL4, RPL41, RPL5, RPL6, RPL7, RPL7A, RPL8, RPLP0, RPLP1, RPS11, RPS12, RPS13, RPS15, RPS15A, RPS17, RPS18, RPS19, RPS2, RPS23, RPS24, RPS27A, RPS3, RPS3A, RPS4X, RPS5, RPS6, RPS8, RPS9, RPSA, S100A10, S100A13, SCARA3, SEMA3C, SERPINE1, SLITRK6, SNX9, SPON2, SSC5D, SSPN, ST3GAL4, STARD10, STXBP6, SYNDIG1, TAGLN2, TBX3, TCF12, TGFB1, TGFBI, TGFBR3, THBD, THY1, TMEM100, TMEM98, TNC, TNFRSF19, TPD52L1, TSC22D1, TSHZ2, TSPAN8, TYRP1, UACA, UBA52, USF2, USP18, VCAM1, VCAN, VIM, WDR91, WIF1, WNT5A, ZFP36L2
Column: NIHMS1624031-supplement-1624031_Supp_Tab4.xlsx-Cluster_27-Myofibroblast
Caption: SCN7A and glutamate receptor GRIA1 suggest alveolar fibroblasts are excitable cells with glutamatergic input (**Supplementary Table 4**)

Paper: PMC7704697 (part 13 of 30)
